Paper: PMC5582212
Source: Rummagene, which extracts columns of genes from supplementary tables. Genes are given as human symbols even where the study used another organism, and not in the table's order.

Column: onc2017128x5.xlsx--Unnamed_4
Caption: Click here for additional data file
Genes (575): UGP2 MMP28 KRT32 UBR4 CRHR1 MPP2 MPP3 ESPN CCL5 NMT1 KRT16 ASPSCR1 SLC16A3 SP6 DNAJC11 PLCD3 TBX2 PIGW DCXR TAOK1 DCAKD STXBP4 NSF VPS13D COL1A1 PNO1 TMEM94 MRPL58 NEK8 METTL2B NUDC FADS6 CD300LD SEBOX KSR1 HIGD1B DUSP14 FBXO47 TRNP1 KIF18B CCL1 CHCT1 TCAP MIB2 HGS FAAP20 ZPBP2 EXOC7 CUEDC1 HOXB3 WBP2 AURKAIP1 SARM1 MGAT5B TNFAIP1 CD300A ANAPC11 OXLD1 STARD3 SOX9 ST6GALNAC1 SERTAD2 AKAP1 RAC3 ICMT FAM222B RPL19 GDPD1 MED1 NT5C3B FOXK2 WASF2 SSU72 SECTM1 CDA APPBP2 HEXIM2 KRT222 TMEM278 SLC25A10 PDE6G HOXB1 JUP KRT33B VMA12 HNRNPR NT5C UTP6 PRAMEF12 ID3 GOSR2 KRTAP2-4 PLEKHM1 DYNLL2 WSB1 HEATR6 NUFIP2 UNK HOXB13 QTGAL KDF1 ANKRD13B SFN NLK DHX8 ERN1 GRB7 GAA LGALSL GAST FBXL20 UNC13D TBKBP1 SLC66A1 SDF2 PGBDF SCN4A OGFOD3 PNPO KCNJ16 PTCHD3 ZNF436 GJD3 IFFO2 ZNF207 TNFRSF8 INTS11 KRT9 ITGB3 SEZ6 EFTUD2 FBF1 MED13 AFTPH SLC9A1 UNC119 NAGS LLGL2 FZD2 PRKCA PPY HSF5 MYO18A KRTAP17-1 MRC2 CACNG4 KRTAP1-5 VEZF1 HNF1B HOXB4 NOG SYTL1 ST6GALNAC2 CCL3L1 TMEM98 MMP23B NPLOC4 ELOA SLC39A11 MUL1 ATP5MC1 BRIP1 MAP3K3 ARHGDIA SLC26A11 SLFN12L ZBTB48 MIEN1 TLCD1 BAIAP2 GSDMA RHOT1 MRPL10 CAMK2N1 DVL1 FMNL1 TAS1R3 ATAD5 SPAG5 TBX21 KRT26 TSEN54 TCEA3 PPP1R27 RNF207 EMC1 UBALD2 CCT6B MFSD11 ACAP3 HES3 EIF4A3 KIF17 GNB1 NOS2 TMEM222 PLEKHG5 SKAP1 ZDHHC18 CD300E ABHD15 TAF15 ATAD3B MYL4 TEX14 RAB40B CACNG5 SDK2 HES2 ASAP3 SPHK1 OR4D1 CACNG1 RER1 KLHL10 PYCR1 CCR7 PUSL1 HMGCL PHF13 RPL22 PLEK CDR2L AANAT MRPL38 EPX CDK5R1 KRT17 DNAAF19 ETAA1 ZNHIT3 RPL23 FKBP10 RHBDL3 FUCA1 MORN1 KRTAP4-11 FAM43B PINK1 SNX11 WDTC1 HOXB8 C17orf67 HOXB2 SMARCE1 PRPSAP1 LPO GFAP METTL23 ORMDL3 TLK2 RAB11FIP4 BLTP2 HEXD NOTUM LSM12 KCNJ2 GRB2 EVPL RGS9 MAP3K14 MRPL12 ECE1 BCAS3 PSMD3 KRT39 CD300LG RAB37 MYADML2 TMIGD1 MAP3K6 PIPOX CCNL2 PRR11 OMG JPT1 NARF GGNBP2 KRT35 SRP68 FBXO48 CD7 PLXDC1 YPEL2 CCL13 KLHL11 TRARG1 SAP30BP SLC38A12 RNF43 CCDC137 PSMD11 CRYBA1 NAT9 TP53I13 KCTD2 ARL5C CASKIN2 KRT24 MRPS23 CAPZB SPACA3 GOSR1 TNRC6C KRTAP3-1 GCGR TMC6 CD300C ERAL1 ZNF750 RNF135 IKZF3 SGSH EIF1 NUP85 INTS2 GPN2 PEX12 NEUROD2 MEOX1 APOH BLMH TEPSIN CEP112 FOXN1 VWA1 TMEM101 P4HB RAD51C OR4D2 CCDC57 ICAM2 FASN SUMO2 FOXJ1 SLC25A19 KRT10 CNRIP1 DGKE AKR7A2 RASL10B ALPL IGF2BP1 SLC38A10 CDC27 FN3K MXRA8 KRTAP3-3 PIGV DHRS11 ALDH4A1 CFAP107 EFCAB5 TRIM37 CHMP6 GAS2L2 GPR3 ARL16 SPATA32 SSH2 CD79B CRLF3 PCTP CCL11 ADAP2 PHF12 LHX1 ERBB2 DHRS13 GALE CD300LB CYBC1 NADK TMEM132E ACOX1 CPD OTOP3 NHERF1 HOXB9 RAB34 MRPS7 HAP1 CCDC43 DUSP3 C17orf75 MPO ARID1A MRPL20 CACNB1 CD164L2 KRT15 CEP68 MAFG E2F2 ANKFN1 AXIN2 NPTX1 GPR153 SUZ12 GIP MTMR4 METRNL ACTR2 SMG8 HELZ KLHL21 SLC16A5 CNR2 TTLL6 DDX52 FSCN2 NPB ACBD4 SNF8 LMTK1 NFE2L1 PCYT2 C1QL1 KPNB1 RECQL5 FAAP100 ACE KIF2B TEFM UTP18 PEX10 DUS1L CCDC40 HEXIM1 COX11 COPZ2 SGCA EFCAB3 PPM1D SUPT4H1 KANSL1 PELI1 MXRA7 CCL7 CCL2 DDOST SPRED2 PRAMEF17 KRT27 PITHD1 NF1 KRT33A VTN NPEPPS CARD14 SCRN2 VPS54 UBE2Z RFNG SIRT7 TBX4 EIF4G3 KRT34 TNFRSF1B RHBDF2 OTOP2 B4GALNT2 LRRC46 ACTG1 UTS2R FDXR KRT40 STAC2 CA10 NOL9 MYO1D ITGB4 CD300LF KRT23 SPPL2C TANC2 JMJD6 GIT1 TSPAN10 WDR45B SOST CYB561 SLC46A1 NR0B2 RPRML SLC1A4 TNFRSF25 LGALS9B TBCD ALYREF ARMC7 FN3KRP SLC13A2 ACOT7 KRT13 EVI2A BAHCC1 CSNK1D SLC6A4 PPM1E MIF4GD TEX19 WNT3 WNT9B KRT20 DHRS3 SP2 GALK1 ENPP7 TOM1L1 DNAAF10 SKI ARHGAP27 GRIN2C PRAMEF2 ALDOC CPTP AADACL3 CYGB TRAF4 MEIS1 KRT25 RAB1A OSBPL7 HID1 AATF MSI2 PPP1R1B USH1G TAS1R1 EVI2B KRT12 PPP3R1 CCL4 CA4 UBE2O GGA3 ETV4 KCNH6 ACACA GPATCH3 HOXB7 PROCA1 SUPT6H KRT31 RPL11 LRRC45 TRIM47 USP32 ADAM11 HOXB6 AP2B1 LYZL6 PNMT NDUFAF8 TENT5B CORO6 HOXB5 FLOT2 TNS4 PIGS LYPLA2 NSRP1 MDH1 CDK5RAP3 LIMD2 MRTO4 TMEM100 MKS1 KRT14 MRM1 PYY TMEM97 GALR2 POLDIP2
